Paper: PMC6397078
Source: Rummagene, which extracts columns of genes from supplementary tables. Genes are given as human symbols even where the study used another organism, and not in the table's order.

Column: NIHMS1514965-supplement-2.xlsx-Supp_Table_4_Novel_signals-Supplementary_Table_4_139_novel_signals
Caption: with a consistent direction of effect in SpiroMeta (“Tier 1” signals, Supplementary Figure 2; **Supplementary Table 4**)
Genes (97): COPS2 NNT FKBP4 VRTN IL33R IFT38 PPP1R3B BCAS3 RARB JAZF1 SEMA3D TENT4B HLX IGFBP5 CIB4 SH3GL2 SLC1A2 FOXP1 RALGPS2 ASIC4 SKAP2 RMC1 KDR FTO HAUS4 REC114 MET SATB2 ASPSCR1 HMGA1 VTA1 TGFB2 ZFP82 C1orf54 IGFBP3 GALNT12 QTRT1 VAPA SLC14A2 IER5L IGF1 USP3 PARD3 SLC2A12 PITPNM3 STN1 GATA6 ITGAV FGF18 TGFBR3 IVD BOP1 TBX5 DOCK9 SPATS2L CAMK2G IGF2BP2 FAM227B SMURF2 ADRB2 ATAD2B DENND2D AEBP2 MYO16 LMOD1 RDH14 ANKFN1 RASGEF1C BCHE KIAA2012 CDC5L MAB21L4 PPP6R2 RUNX2 RBMS1 KRTCAP2 BMF ATP2A3 DEFB136 BTC NEXN GRIN2A RASSF3 PHF13 PKDCC CHAC1 FRAS1 DHDDS CLDN7 LOX DDX5 NCOR1 MTHFSD FAF1 TNFSF12-TNFSF13 BMP6 LYPLAL1

Column: NIHMS1514965-supplement-2.xlsx-Supp_Table_5_Tier_3_signals-Supplementary_Table_5_Tier_3_signals
Caption: with a consistent direction of effect in SpiroMeta (“Tier 1” signals, Supplementary Figure 2; **Supplementary Table 4**)
Genes (274): SMAD6 KPNA2 ITGB8 ERC2 SENP6 SMAD3 GSDMC DYSF PPARGC1A DLG1 FBN1 MED13L LMF1 CADM1 PHB1 THBS2 GFPT1 JCAD KLHL24 TUT7 NOTUM AFF3 SLC26A9 FNDC3B DIP2B FBN3 CLIC6 RNF19A GNB1L SCUBE2 LTBP4 ARHGAP42 EBF1 CYP26A1 CTAG1B NR3C1 SOX6 EPC1 FRMD4A SORL1 LTBP2 BACH2 RERG GATA5 PTEN RUNX3 ITPK1 PAX2 ID4 ANKS1A ACVR1B TMEM114 SOX5 BOC VGLL4 NOA1 CENPP PIEZO1 MBIP MRC2 ETS1 RSPH6A LRBA SPSB1 CFH PDGFB RREB1 PCDHA1 ESRRG TLE1 COL4A2 NMNAT2 XRN1 SERTAD2 ZNF503 SUGCT ZNF592 DYNC1I1 CACHD1 ADAMTS10 PDE3A LMCD1 TSPAN3 RANBP3 SH3PXD2A CEP120 ASAH1 KY NCALD SCMH1 HAPLN1 TEAD1 SOS2 PKD1 SYT14 TNPO1 BCKDHB CALD1 LOXL1 AUTS2 CDH6 PXDNL EMC2 MEGF6 DMRTA1 CEMIP2 TBXAS1 THADA HOXC4 FADD ZFHX3 DGKG GPATCH2L MAP2 NUCKS1 ZMIZ1 MICU3 MRTFA CTAGE1 SLC39A8 RFX6 RBBP7 CXXC5 DOK7 ELN LAPTM5 CACNA1D PAQR8 CNTN2 COL11A1 GTF2H5 NEMP2 C17orf67 CPE COL6A3 ARID5B SCFD2 ZNF438 L3MBTL3 HDLBP SFRP2 TMEM267 RALY SERPING1 WDR41 WNT4 PHF2 CSK TCF21 BTBD1 PIM3 ANTXR1 DENND2B RBM20 HDAC9 ADAMTS9 PHACTR2 LMX1B KCNK2 PHLDB2 FN1 PAPPA2 CYTL1 POFUT3 KIF2A DIPK1A OTUD7B BNC2 XIAP USP33 DLC1 RMI1 MSL1 FRS2 IGF1R ENTPD5 WWOX CHSY3 WNT7A NOX4 BOD1 ARHGAP20 FKBP5 PCLO RAB28 CHCHD7 ANAPC4 FBLN1 HAND2 AKR1A1 NAA15 FGFR3 SLC25A31 EVA1B NFIX TMEM185B SKI ADSS1 PC FOXN2 HTRA1 TTC23 XPO1 MAP3K20 UST DGKB RIT2 MARCHF3 PRIMA1 ASB13 PLXDC2 ZBTB7B BMAL1 TACC3 ACAN SYN3 RAI14 SRPK2 RBFOX3 SPPL2A JPH2 CHRNB4 FPR3 CAMK2B CXADR C8orf34 PRRX1 TGFB2 CERS6 SMG6 FRY DYDC2 PTPRD ASAP2 GNA12 DNER FOXP1 COL2A1 NT5DC1 PIN1 ADCY3 HSPA4 ITPR1 NINJ2 ADAMTS15 BRAF COL21A1 NTM GLDN PRR16 ASAP1 SYNE1 SDC2 KIF5B VEGFC CAPZB MAPK3 ITGA2 TNFAIP8 CRIM1 IGF2BP3 KPNA3 GJA1 SPRED2 NSD1 ERC1 ESR1 ARFGEF2 ARHGAP15 GAB2 FGFR2 PDGFRA ITGA8 WWC3

Column: NIHMS1514965-supplement-2.xlsx-Supp_Table_6_Smoking_behaviour-Unnamed_1
Caption: with a consistent direction of effect in SpiroMeta (“Tier 1” signals, Supplementary Figure 2; **Supplementary Table 4**)
Genes (197): CHRNA5 FGF10 DENND2D GSTCD RPUSD4 HLA-DQB1 WWOX DSP CFDP1 KCNS3 FRAS1 AFAP1 HLX IL33R CAMK2G SPATS2L AAGAB SATB2 MMP15 PRSS23 FOXP1 JMJD1C DNLZ NR5A2 SFTPD LMOD1 LYPLAL1 ITGAV DEFB136 NOL4L IGFBP5 MYO16 PPP6R2 GLIS3 TNS1 EFEMP1 CCDC91 SPATA9 NPNT TEKT5 FKBP4 BOP1 MTCL1 JCAD RASGEF1C VRTN RBMS3 PIK3C2B RSRC1 CDC5L PKDCC CACNA2D3 SLC2A12 TENT4B NEXN AGMO SLC1A2 TGFB2 AEBP2 ABLIM3 RIN3 UQCC1 IGFBP3 HTRA1 ZFP82 EEFSEC ARMC2 REC114 SLC14A2 HTR4 BTC BCAS3 ASPSCR1 FAM227B ADGRG6 IGF1 USP3 KCNE2 ATAD2B ANKFN1 PTCH1 MSRB3 KDR ZNF184 PARD3 TBX5 CYP2A6 RDH14 FGF18 TBX3 IFT54 ITGA1 ASTN2 MET HSD17B12 RAB5B AGER IER5L RARB NNT SLC2A4RG TSHZ3 MYPN LRP1 SEMA3D VTA1 DOCK9 BMP6 KCNQ5 FAF1 MN1 PPP1R3B CDC123 COPS2 SH3GL2 RMC1 ARHGEF17 KIAA2012 C1orf54 TGFBR3 MGA DCBLD2 CRADD BMP2 EML3 TRIP11 ATP2A3 FGD6 PHF13 MAB21L4 LOX ARL15 NCOR1 RUNX2 HAUS4 SH3GL3 MTHFSD SSH2 FTO VAPA BMP4 SCARF2 LRMDA MFAP2 DCC SNRPF FAM13A PITPNM3 TSEN54 BMF RALGPS2 ADRB2 DHDDS BCHE EYA2 LTBP4 SMURF2 PRDM11 DDX5 CABLES1 CHAC1 SKAP2 CHRM3 SLMAP ASIC4 CYFIP2 ADAM19 KRTCAP2 GALNT12 IVD JAZF1 PID1 ABHD12 RPAP1 LY86 IFT38 GATA6 THSD4 SUCLG2 CIB4 RBMS1 MECOM AP3B1 MICAL3 HMGA1 FBXL20 PSMB3 TET2 SPAG17 GRIN2A QTRT1 RASSF3 TNFSF12-TNFSF13 IL27 TARS1 WWP2 IGF2BP2

Column: NIHMS1514965-supplement-2.xlsx-Supp_Table_8_Prev_Signals-Unnamed_1
Caption: with a consistent direction of effect in SpiroMeta (“Tier 1” signals, Supplementary Figure 2; **Supplementary Table 4**)
Genes (92): MFAP2 ARL15 DNAH12 MYPN ADAM19 TET2 CNTNAP2 CDC123 LCT PTCH1 MN1 LTBP4 TRIP11 THSD4 CPT1C RIN3 SEC24C TSEN54 FAM168A TNS1 UQCC1 GSTCD LST1 MMP12 DCC SUCLG2 EFCAB5 RARB KCNQ5 RPAP1 EFEMP1 CEP83 NR5A2 CHRNA5 MGA KANSL1 CYFIP2 CYP2A6 NPNT HTRA1 RAB5B DNLZ IL27 SH3GL3 FGD6 MICAL3 WNT3 ITGA1 DCAF8 ARMC2 LRMDA HTR4 EDAR ASTN2 DSP SFTPD EEFSEC BMP6 AFAP1 NOL4L CHRM3 CABLES1 SMAD3 AGER GLIS3 MSRB3 AGMO MECOM AP3B1 LRP1 FAM13A ZNF337 CADPS AHNAK TSHZ3 MMP15 TGFB2 MTCL1 PIK3C2B CRADD ADGRG6 CFDP1 ZGPAT RYR2 CISD3 ABLIM3 HDC WWOX CCDC91 EYA2 RBMS3 JMJD1C

Column: NIHMS1514965-supplement-2.xlsx-Supp_Table_8_Prev_Signals-Unnamed_16
Caption: with a consistent direction of effect in SpiroMeta (“Tier 1” signals, Supplementary Figure 2; **Supplementary Table 4**)
Genes (78): RIN3 SUCLG2 SLC2A4RG DSP LRP1 MECOM C1GALT1 FBXL20 SLMAP ATAD5 CRADD GSTCD KCNQ5 FGD6 GLIS3 PRDM11 BMP6 LLGL2 LRMDA MCM7 CAMK2G CCDC91 HTR4 CARD9 AGMO SSH2 MMP15 ITGA1 BMP4 ADGRG6 PTCH1 AGER ASTN2 AP3B1 MN1 AFAP1 ZSCAN31 MSRB3 ARMC2 THSD4 MFAP2 JMJD1C ARL15 FAM13A WWP2 PSMB3 MTCL1 MICAL3 ADAM19 SFTPD PIK3C2B ABHD12 ARHGEF17 EEFSEC SCARF2 NR5A2 TEKT5 RSRC1 NPNT RARB RBMS3 EFEMP1 HLA-DQB1 SH3GL3 CFDP1 EML3 CHRM3 TNS1 MYPN DCC LTBP4 SUOX MGA WWOX TSHZ3 FGF10 CDC123 AFAP1L1

Column: NIHMS1514965-supplement-2.xlsx-Supp_Table_9_All_traits-Supplementary_Table_9_Results_for_279_lung_function_signals_for_all_4_traits
Caption: with a consistent direction of effect in SpiroMeta (“Tier 1” signals, Supplementary Figure 2; **Supplementary Table 4**)
Genes (201): TSHZ3 FBXL20 ADRB2 IL27 SCARF2 ZKSCAN1 FAF1 MSRB3 SPATA9 AGER KIAA2012 SEMA3D C1GALT1 RASSF3 ARMC2 HAUS4 GALNT12 UQCC1 IGF1 PTCH1 USP3 NEXN BMP2 ATAD2B SSH2 PPP1R3B AFAP1 DOCK9 IFT54 MCL1 CYFIP2 MICAL3 SLC2A12 MYPN ZNF184 GSTCD IGF2BP2 SH3GL3 TNFSF12-TNFSF13 CAMK2G RBMS3 THSD4 HTRA1 KRTCAP2 PKDCC VAPA CIB4 TENT4B HLA-DQB1 LTBP4 SH3GL2 FRAS1 RSRC1 EYA2 IER5L CFDP1 C1orf54 RPAP1 SLC14A2 AP3B1 ITGAV MET PHF13 CDC5L LRP1 AGMO RDH14 ATP2A3 IFT38 SLMAP RPUSD4 CHRM3 GRIN2A BMP6 BMP4 MTHFSD FGD6 HLX NR5A2 BTC BCHE JMJD1C PSMB3 DENND2D MFAP2 NOL4L QSOX2 MTCL1 LY86 SUCLG2 TSEN54 TRIP11 KCNQ5 GLIS3 NPNT ADGRG6 QTRT1 RIN3 IGFBP3 LOX RALGPS2 RBMS1 SMURF2 FTO RUNX2 ABHD12 ARL15 IL33R NCOR1 SFTPD EFEMP1 LMOD1 MN1 ITGA1 CDC123 TEKT5 DSP VTA1 MAB21L4 RAB5B LRMDA CHAC1 KDR TNS1 EEFSEC TBX5 PARD3 MMP15 CACNA2D3 CCDC91 BCAS3 SKAP2 ANKFN1 TGFB2 HTR4 TGFBR3 LYPLAL1 ARHGEF17 CRADD HMGA1 TBX3 IGFBP5 SNRPF RASGEF1C ABLIM3 DCBLD2 FGF10 DDX5 TET2 SLC1A2 SLC2A4RG MECOM FKBP4 PRSS23 BOP1 SATB2 EML3 ZFP82 FGF18 RMC1 IVD MYO16 WWP2 PID1 MGA TARS1 AEBP2 DHDDS AAGAB PIK3C2B DNLZ KCNS3 ADAM19 COPS2 STN1 RARB DEFB136 FAM13A WWOX SPATS2L REC114 FAM227B KCNE2 PITPNM3 JAZF1 PRDM11 NNT PPP6R2 CLDN7 HSD17B12 FOXP1 ASPSCR1 SPAG17 DCC ASTN2 GATA6 JCAD VRTN CABLES1 ASIC4 BMF

Column: NIHMS1514965-supplement-2.xlsx-Supp_Table_10_99_Cred_Sets-Unnamed_1
Caption: with a consistent direction of effect in SpiroMeta (“Tier 1” signals, Supplementary Figure 2; **Supplementary Table 4**)
Genes (198): CDC123 ASPSCR1 AFAP1 RASGEF1C C1orf54 DENND2D HTR4 IL33R TEKT5 DCC TBX5 CRADD WWP2 GRIN2A DCBLD2 BMP6 FOXP1 IL27 ARL15 SPAG17 IVD TGFB2 SPATA9 CYFIP2 ADAM19 KCNQ5 EML3 SATB2 IGFBP3 MMP15 PID1 SUCLG2 RPAP1 GSTCD DOCK9 HTRA1 SNRPF MCL1 RPUSD4 EYA2 DNLZ ASIC4 CABLES1 RMC1 TBX3 FTO BMF SFTPD CFDP1 CACNA2D3 ITGAV DEFB136 SEMA3D FAF1 HMGA1 IGF1 ADGRG6 CIB4 KCNE2 IFT38 NPNT USP3 NCOR1 RBMS1 IGFBP5 NOL4L ITGA1 SMURF2 ASTN2 ZKSCAN1 CHAC1 GLIS3 AP3B1 MET MAB21L4 GATA6 ATAD2B RIN3 SKAP2 STN1 TENT4B MSRB3 ADRB2 QSOX2 DSP LRMDA MECOM COPS2 KDR PRDM11 KIAA2012 PPP6R2 LRP1 HLX FKBP4 ARHGEF17 FGD6 HAUS4 FBXL20 FAM227B THSD4 FAM13A EEFSEC LTBP4 SLC1A2 SLMAP BMP4 RAB5B SH3GL3 SCARF2 DHDDS BCAS3 CAMK2G SLC14A2 ABLIM3 JCAD UQCC1 VRTN LY86 MTCL1 MTHFSD MICAL3 TNFSF12-TNFSF13 MFAP2 IER5L BMP2 HSD17B12 PRSS23 DDX5 IFT54 PARD3 ARMC2 TSEN54 NEXN NR5A2 ABHD12 RARB AAGAB MGA BOP1 JMJD1C VAPA MYO16 NNT RALGPS2 PKDCC RASSF3 SSH2 GALNT12 PTCH1 LMOD1 TNS1 RBMS3 KRTCAP2 CCDC91 TET2 KCNS3 FGF10 AGMO FRAS1 BTC EFEMP1 TGFBR3 RUNX2 TRIP11 REC114 LYPLAL1 SLC2A12 LOX IGF2BP2 CLDN7 PHF13 WWOX AEBP2 RSRC1 RDH14 FGF18 SLC2A4RG ATP2A3 MYPN JAZF1 SPATS2L ZFP82 CHRM3 BCHE PPP1R3B PSMB3 CDC5L TSHZ3 C1GALT1 PIK3C2B SH3GL2 ANKFN1 QTRT1 MN1 VTA1 TARS1 PITPNM3

Column: NIHMS1514965-supplement-2.xlsx-Supp_Table_11_Functional_Annt-Unnamed_3
Caption: with a consistent direction of effect in SpiroMeta (“Tier 1” signals, Supplementary Figure 2; **Supplementary Table 4**)
Genes (118): MET EXD1 QSOX2 TTC19 AP3B1 NDST2 KLHL21 SMURF2 RAB5B AAGAB NCOR1 FBXL20 LTBP4 RPRD2 AFAP1 NOL4L KIAA0753 NIPAL4 SLC44A2 STN1 DST SNAPC4 SULT1A2 FGD6 MAP3K19 SH2B1 TXNDC17 ATP2A1 PYGB CTDNEP1 BTC MMP15 ATXN3 LIME1 CIART MYPN BCHE LRRC45 MAPT MTHFSD TSEN54 ITGAV ADAM19 ZSWIM8 STH MED31 EBPL EEF1G TPPP KANSL1 VRTN HTR4 NPC1 IER5L TNS1 TNFSF13 CCNT2 P2RY6 SULT1A1 ENTR1 ZNF146 CRAT LRRIQ1 ACSL6 DCC ZBTB4 IL27 FKBP4 SCARF2 CARD9 IVD DHDDS PTPA LOX CEP72 TUFM EEFSEC SLC1A2 EML3 NANP SBF1 C1GALT1 PKDCC ATAD2B SMAD3 RBM23 ROM1 DOCK9 CLDN7 SLMAP ARHGEF17 MCL1 SECISBP2L APOBR P4HA2 SEMA3D SFTPD UQCC1 LINC02210-CRHR1 TNFSF12 MRPS21 KLHL29 DISP2 ADRB2 PLAGL2 MAB21L4 ADGRG6 ASB1 JMJD1C GDF5 KIF3B GSTCD PIK3C2B CENPW ZFP14 SPPL2C ILF3 RALGPS2

Column: NIHMS1514965-supplement-2.xlsx-Supp_Table_12_Lung_eQTL_lookup-Unnamed_1
Caption: with a consistent direction of effect in SpiroMeta (“Tier 1” signals, Supplementary Figure 2; **Supplementary Table 4**)
Genes (74): RBMS1 IVD KDR CDC123 VTA1 LMOD1 HTR4 FBXL20 MMP15 IFT38 PIK3C2B MCL1 IL33R TNFSF12-TNFSF13 ABHD12 MGA PITPNM3 RSRC1 IER5L C1GALT1 LRMDA ADAM19 KRTCAP2 DEFB136 IL27 ATP2A3 WWP2 DENND2D RPAP1 THSD4 CLDN7 RAB5B PHF13 RALGPS2 HSD17B12 HAUS4 QSOX2 RMC1 NCOR1 KCNE2 EML3 MYO16 SSH2 LRP1 SPATA9 NOL4L PSMB3 TSEN54 DNLZ SNRPF ASPSCR1 TENT4B IGF1 MAB21L4 ZKSCAN1 MFAP2 MTCL1 ZFP82 DHDDS CAMK2G RPUSD4 UQCC1 KIAA2012 NEXN TRIP11 FAM13A DSP MTHFSD FGD6 COPS2 TGFB2 ARHGEF17 C1orf54 AAGAB

Column: NIHMS1514965-supplement-2.xlsx-Supp_Table_12_Lung_eQTL_lookup-Unnamed_19
Caption: with a consistent direction of effect in SpiroMeta (“Tier 1” signals, Supplementary Figure 2; **Supplementary Table 4**)
Genes (149): ROM1 PLEKHM1 PADI2 TRIM4 RAD50 CENPW BSCL2 MED1 MCM6 CDC123 PIGL ARNT NUDT13 RPRD2 JMJD7-PLA2G4B ZSWIM7 OXCT2 IL18R1 CARD9 WWP2 IFT38 CDC42SE2 MLF1 TUFM THSD4 NLRC3 DCXR SNAPC4 HOXB2 DISP2 MMP15 DST NAV1 TRIP11 FBXO38 KANSL1 UQCC1 ECM1 MINDY1 IPO9 GGT7 DNAJC11 ZZEF1 IL33R ATP2A3 DRAM2 MAPKBP1 ELP5 IVD SPTBN5 CDK12 HORMAD1 TEFM KCNE2 HMGN2 RHOBTB3 SMAD3 ANGPTL1 NPC1 PGAP3 TTC19 SLC22A5 C17orf100 AZGP1 GALK2 FZD7 NEXN MTCL1 C1orf54 MDM4 ADORA2B CCNT2 PDLIM4 ZFP14 RBMS1 ZNF565 PBXIP1 QSOX2 RPUSD4 SHISA4 MYO16 TGFB2 TYRO3 RMC1 FGD6 CRAT PABPC4 VDAC2 FAM13A PTPA CDC42SE1 GRB2 INTS5 RBM23 GDF5 RPAP1 MRPS21 CERS2 TM9SF4 SBK1 KNSTRN CD68 ABHD12 P4HA2 DSP ENSA ATXN3 PILRB CHRNB1 GOLPH3L DARS1 VTA1 MAB21L4 GFM1 BNIPL RBP2 MFAP2 EIF3C DNLZ STAT6 HAUS4 SNRPF FAM168A CLOCK MTMR9 LRRC37A MRPS6 MAPT BAHD1 CAMK1D ZFP82 C1GALT1 ADAM19 VEZT PCGF2 RELT LRMDA EFCAB5 ZKSCAN1 WASHC3 CDK2 PYGB LTK ITPKA HSD17B12 SENP3 MTHFSD HEATR3 WNT3

Column: NIHMS1514965-supplement-2.xlsx-Supp_Table_12_Lung_eQTL_lookup-Unnamed_23
Caption: with a consistent direction of effect in SpiroMeta (“Tier 1” signals, Supplementary Figure 2; **Supplementary Table 4**)
Genes (24): NEXN TYRO3 HMGN2 UQCC1 THSD4 QSOX2 CDK12 DSP MRPS21 RHOBTB3 SBK1 MMP15 TUFM CDK2 FGD6 SLC22A5 SNAPC4 SENP3 LTK ZFP14 MAB21L4 CRAT TGFB2 ATP2A3

Column: NIHMS1514965-supplement-2.xlsx-Supp_Table_13_Gene_implication-Unnamed_1
Caption: with a consistent direction of effect in SpiroMeta (“Tier 1” signals, Supplementary Figure 2; **Supplementary Table 4**)
Genes (62): MET IL27 ATP2A3 TSEN54 ADGRG6 THSD4 NCOR1 C1GALT1 MAB21L4 CYFIP2 ASPSCR1 TNFSF12-TNFSF13 LTBP4 DSP RPAP1 SLMAP ABHD12 BCHE C1orf54 DOCK9 LRP1 BTC SLC2A4RG NEXN SPATS2L RAB5B PKDCC FBXL20 ITGAV GSTCD NPNT JAZF1 PITPNM3 DNLZ RMC1 DENND2D SPATA9 QSOX2 MYPN IER5L TGFB2 AP3B1 MFAP2 CHAC1 SCARF2 ATAD2B UQCC1 RSRC1 LMOD1 RALGPS2 ZFP82 ARHGEF17 EML3 DHDDS IFT54 AAGAB MMP15 CDC123 KRTCAP2 FGD6 SSH2 ADAM19

Column: NIHMS1514965-supplement-2.xlsx-Supp_Table_17_DeepSEA_results-Unnamed_1
Caption: with a consistent direction of effect in SpiroMeta (“Tier 1” signals, Supplementary Figure 2; **Supplementary Table 4**)
Genes (77): STN1 EML3 MAB21L4 TGFBR3 ATAD2B EFEMP1 DCC RUNX2 CAMK2G LYPLAL1 WWP2 UQCC1 KIAA2012 DEFB136 GRIN2A EYA2 DENND2D ITGAV TBX5 SLC2A12 LRMDA BTC SATB2 NCOR1 RDH14 PKDCC SSH2 TSEN54 IL27 HLX AAGAB AGMO LRP1 NOL4L HAUS4 ABHD12 ABLIM3 ADGRG6 FBXL20 TGFB2 PITPNM3 SLC2A4RG RASSF3 EEFSEC SMURF2 TNFSF12-TNFSF13 DNLZ DHDDS AFAP1 KCNQ5 SEMA3D PID1 ARHGEF17 MTCL1 CHRM3 IER5L ZFP82 RIN3 MN1 JMJD1C PRSS23 NEXN JCAD FOXP1 CYFIP2 GSTCD HTRA1 VTA1 GLIS3 CCDC91 MYPN THSD4 C1orf54 SKAP2 IFT54 SLMAP ANKFN1

Column: NIHMS1514965-supplement-2.xlsx-Supp_Table_26_GWASGRASPLookUp-Unnamed_1
Caption: with a consistent direction of effect in SpiroMeta (“Tier 1” signals, Supplementary Figure 2; **Supplementary Table 4**)
Genes (56): RBMS1 MN1 LRP1 DNLZ BOP1 FAM13A TGFB2 BMP2 BCAS3 TNS1 BMP6 ARHGEF17 IFT54 RIN3 ADGRG6 HMGA1 EML3 FBXL20 MYPN TET2 DSP CFDP1 COPS2 SH3GL3 IVD HAUS4 DENND2D EFEMP1 TNFSF12-TNFSF13 CABLES1 LMOD1 AFAP1 IL33R IGF2BP2 SMURF2 MFAP2 RAB5B C1orf54 FGF10 FOXP1 TRIP11 MICAL3 SPAG17 LY86 AAGAB JMJD1C MAB21L4 RMC1 TGFBR3 SLC2A4RG QTRT1 UQCC1 PIK3C2B JAZF1 DHDDS IL27

Column: NIHMS1514965-supplement-1.pdf-17-Unnamed_0
Caption: 14A list of contributors can be found in the **Supplementary Note**
Genes (19): ADAM19 TNFSF12-TNFSF13 ZSCAN31 HTR4 FBXL20 SH3GL3 IER5L EEFSEC IL33R AGER NPNT LRP1 SMAD3 PPP1R3B VTA1 HLA-DQB1 JAZF1 SUOX CLDN7
